Gene lists read by software from the paper's tables and supplementary files (Rummagene). Names were converted to human gene symbols, whatever the organism studied; row order is not kept.

Genes (17): CALCA, CCL2, CCL5, CXCL10, CXCL9, IL13, IL15, IL17A, IL2, IL3, IL4, IL5, IL6, IL7, IL9, LIF, VEGFA
Column: v1.xml-Table_1-Unnamed_0

Paper: PMC2855431
